Gene lists read by software from the paper's tables and supplementary files (Rummagene). Names were converted to human gene symbols, whatever the organism studied; row order is not kept.

Genes (26): ACD, BLM, DCLRE1C, DKC1, ERCC1, ERCC4, HSPA1L, MRE11, MYC, NBN, PARP1, PIF1, POT1, PRKDC, PTGES3, RAD50, RFC1, RTEL1, SMG6, TEP1, TERF1, TERF2, TERF2IP, TINF2, TNKS, TNKS2
Column: oncotarget-08-7977.nxml--Telomere_Maintenance
Caption: The differential effect of TSY-**1**  TSY-1 induced changes of expression in telomere associated genes in HL-60, PBMCs and HSCsGene TargetATMCDK2CHEK1CHEK2HAT1HNRNPA2B1HNRNPDHSP90AA1NCLOBFC1PURARAD17RIF1SIRT2SIRT6SUN1TP53BP1

Genes (20): ACD, DKC1, EME1, ERCC1, ERCC4, GAR1, MSH2, MSH3, MUS81, NHP2, NOP10, PLK1, POT1, RAP1A, SLX4, TERF1, TERF2, TERF2IP, TERT, TINF2
Column: oncotarget-08-7977.nxml--Unnamed_4

Genes (27): ABL1, AKT1, ATP5F1C, BCL2, DCLRE1B, EGF, IGF1, KRAS, KRIT1, MEN1, MYC, PAX8, PINX1, PPARG, PPP2R1A, PPP2R1B, PRKCA, PRKCB, RAPGEF1, RASSF1, RB1, SART1, SMAD3, SP1, SSB, TGFB1, TP53
Column: oncotarget-08-7977.nxml--Unnamed_8

Genes (17): ATM, CDK2, CHEK1, CHEK2, HAT1, HNRNPA2B1, HNRNPD, HSP90AA1, NUCLEOLIN, PURA, RAD17, RIF1, SIRT2, SIRT6, STN1, SUN1, TP53BP1
Column: oncotarget-08-7977.nxml--Unnamed_12

Paper: PMC5352375
